Gene lists read by software from the paper's tables and supplementary files (Rummagene). Names were converted to human gene symbols, whatever the organism studied; row order is not kept.

Genes (16): FAU, RPS13, RPS15, RPS16, RPS17, RPS18, RPS19, RPS20, RPS21, RPS23, RPS24, RPS25, RPS26, RPS27, RPS28, RPS29
Column: 41467_2026_76812_MOESM4_ESM.xlsx-Fig2b-Unnamed_1; 41467_2026_76812_MOESM4_ESM.xlsx-FigS3b-Unnamed_1

Paper: PMC13572400
